Source: Rummagene, which extracts columns of genes from supplementary tables. Genes are given as human symbols even where the study used another organism, and not in the table's order.

Genes (802): SIPA1L3, SGCE, OPCML, SSC5D, CNIH3, SCARA3, DDR2, NHSL2, DAP, HSP90AA1, RARRES2, TMSB10, CHST6, PCOLCE, SH3D19, DACT3, NT5E, CAPZB, IRX2, ELFN1, UCHL1, MAGEH1, MEIS3, DENND5B, KCTD12, CYB5R1, FMO3, ALOX5AP, UBE2J1, VKORC1, FBLN5, CLIP4, RSPO3, TGFB3, ADAMTS6, EML1, COBL, TMBIM1, TBX15, ATP8B2, ARHGAP28, PLEKHG4B, CHN1, NID2, ABI3, TRAM2, TLR4, APLNR, ATP10A, TIFA, KCTD1, SUPT3H, UBE2Q2, CNN2, TNC, SEMA3A, ADAMTS10, C1QC, TNFAIP6, LY96, MEX3B, DENND2A, RCN1, MMP19, LRRC47, SGTB, CYBB, LRCH2, ASPN, TMEM263, KLHL5, PAX3, CHSY3, ABLIM3, GMNN, CHPT1, ARL4A, GUCY1A1, PLOD3, MXRA8, L3MBTL3, ENPP1, VGLL3, FSTL1, CD276, KIAA1549L, PLOD2, IFITM1, SLC66A2, GJA5, P4HA3, RAB31, ZNF521, FKBP14, FBLN2, FAM114A1, BAALC, EHD2, SLC38A6, RYR2, CNTLN, IFFO1, COTL1, ALPK2, SPARC, LOXL1, DACT1, HCLS1, ANGPTL2, DAB2, POSTN, KDELR3, SEC13, SHOX2, CALHM5, RFX8, C1QTNF2, LYPD1, SLC12A8, FUT4, MS4A4A, GOLM1, COL6A2, PLTP, MSRB3, FKBP4, PCOLCE2, GUCY1B1, SLC17A9, DLG3, PDE1A, CCND1, VAV2, APBB2, PLEKHO1, EMX2, REM1, AK5, THY1, PYGO1, RUNX2, CDH6, EMP3, GLIPR2, OAF, ITGA11, SGIP1, TRAK2, PDGFRB, JCAD, NAA35, EVC, EDIL3, ELN, FERMT2, CPXM1, RAB42, SPATS2L, PRRX1, NECTIN3, KANK2, ANXA5, GORAB, BGN, FKBP10, SP140L, HSP90AB1, LPIN2, CDC42BPA, CSRP2, EMID1, GGT5, MGME1, TGFBI, IGSF10, NAP1L3, GNG2, ST3GAL2, COL1A1, MTMR2, RNF144A, IGFBP6, IFI16, P3H4, ADAMTS7, TMEM176B, HMCN2, SELENON, COLEC12, RNASE1, EPB41L3, RAB3IP, COL11A1, ZNF275, IGF1, LDB2, RCN3, TSPAN13, IL1R1, TWSG1, SRPX2, BRSK1, NRXN2, C1QTNF6, FCER1G, ARPC1B, EFEMP2, NCAM2, ARF4, GRIN2D, C1QTNF3, ACE, BLOC1S6, CALHM2, FAM229B, ZBTB47, GNAI2, KLF12, CD248, MSR1, OSTC, OGN, THBS2, OLFML3, MPEG1, PFN2, TPST1, SFRP4, CLEC11A, ZNF423, DPP4, POGLUT2, SGCB, ITGA10, TPM4, SEC31A, MS4A7, SERPINF1, SELPLG, CABLES1, LAMA4, LUM, B4GALNT1, STX2, LAMB1, DOCK11, SH3YL1, PPP3CC, CHPF, TAF7, CLIC4, PRSS23, SRP68, SLFN11, WIPF1, GPX7, LIMA1, SLC1A7, TTYH3, BLCAP, HOXD3, CBR1, AGAP2, PRR16, ZNF70, HMCN1, SPECC1, IQSEC1, NAV1, A4GALT, HOXD8, ARHGAP1, RGL1, SLC24A2, MARCKS, COL5A1, DNM3, GAREM2, HNRNPM, PLXDC1, SCPEP1, PRICKLE1, ARMH4, OTULINL, FBLN1, MSC, MAPK7, MFAP2, STAC, BMP1, SEPTIN11, CSMD2, DRAM1, GALNT10, EIF2AK2, QPRT, CP, FANCE, ZMAT3, PTP4A2, PLEKHO2, BRF2, GIPC3, ZBTB20, PLPP4, EBF2, LIX1L, FUCA2, ECM2, TM6SF1, FAP, TOX4, SPOCK1, TSHZ3, DCLK1, SALL4, LRP1, CD209, SPON2, MAP1B, CAPN5, MS4A6A, SERPINH1, ZEB2, RUNX1T1, TMEM200A, FGF14, PPIC, PRKD3, KATNAL1, C11orf24, DNAH12, CD163, LOXL3, RAB3IL1, PRDX4, ACAN, BABAM2, UBE2D4, THBS4, TNFRSF9, VCAN, EIF4EBP1, RASGRF2, FANK1, HHIPL1, MEF2C, MAP7D3, PEAK1, NNMT, ANTXR1, PRPF19, DPYSL3, CHST11, COPZ2, IFITM2, SEC24D, HOXD9, STRBP, COL8A1, FXYD5, SLC35C1, MAP4K4, NOX4, PDE4A, CCN4, AK1, KCNMA1, ZNF281, TRABD2A, KIRREL1, ZEB1, RHOJ, ARHGEF10L, PDE7B, AEBP1, CNTN3, SH2B3, PODN, LRRN1, SYTL4, SP9, CLIP3, PDGFRL, ADAM23, SULF1, SH3KBP1, EPHX2, PARVA, BEND6, KDELR2, MRC2, ITGBL1, GRIA3, PLOD1, ADAMTSL1, CDH2, NEFH, CREB3L1, HRH2, PARP11, PPFIBP2, IGFBP5, RCSD1, ZCCHC24, LPXN, CDKN2A, ITSN1, PLXND1, FAM131A, CYS1, PREP, PDZRN3, SH3RF3, CCDC88A, GAB3, SEMA6B, NRP1, LYZ, TTC7B, VIM, C1S, CYBA, RNF141, SNX22, RASSF2, AMPD2, P4HA2, CCDC102B, ST8SIA4, RAI14, SH3PXD2A, ADAMTS5, ZFHX3, PDGFRA, TRANK1, FKBP7, RHOBTB1, CRTAP, FHOD3, IFITM3, HDLBP, FAF1, FHL3, SFRP2, CEP112, SYTL2, NREP, GPR173, DPYSL4, FCGR2A, PRDM6, CERCAM, COL10A1, CRISPLD2, FNDC1, FIBIN, GALNT5, PMEPA1, FKBP11, NR2F1, PYCR1, ZNF469, CBLN3, KHDRBS3, GOLM2, FNDC3B, RFTN2, PRAF2, FOXD3, MFN2, TMEM119, FBN2, LRRC15, VASH2, GLMP, PPIB, TPBGL, ADAMTS12, NME4, SMAD9, ACVRL1, RCAN3, SMIM10, ENAH, GPER1, UBTD2, LCP2, RGS3, TIMP1, TENT5A, MMP2, NR5A2, VEPH1, TRIM22, PAPPA, HSD17B4, OAS2, C3orf80, PAK4, ELK3, ZNF385D, SLFN5, RTRAF, CD68, CGREF1, LPAR1, SYDE1, TBC1D8B, CLEC2B, CYGB, TMEM92, CACNA1G, CKAP4, PCDH18, ALDH1B1, OLFML2B, SNAP25, CCDC80, ROR2, CMTM3, PAPSS2, ST6GAL2, COL5A2, PTH1R, RARS2, ID4, PDIA5, FBLN7, COL3A1, SEC23A, SH3PXD2B, CDYL2, LRRN3, LHFPL2, B3GNT9, VDAC2, EFNA5, ATL2, FN1, CNN3, EHD3, HLX, TMEM176A, GNG11, FOLR2, SHC1, PHACTR2, VOPP1, DIPK1A, HDAC5, SERPING1, SESTD1, PRTFDC1, STK32B, SLC15A3, RTN4, BASP1, CSGALNACT2, EPB41L4B, S1PR2, CHAF1A, MXRA5, NMNAT3, ANTXR2, CNTN1, CCT8, CYTH4, TESK2, SLC25A3, GASK1A, COL16A1, CARD6, SRM, OGFRL1, ENTPD1, CPNE2, CDH11, SHISA4, CRMP1, MMP23B, MAP1A, SHISA5, LIMK1, RECK, IGFBP4, ADAMTS14, MICAL2, KCNJ8, ELMO1, DYRK2, TMEM116, C1QA, BICD1, RAMP2, NAV3, GALNT15, LAMA2, COL6A3, MTCL1, GUCY1A2, SAMD9L, MTCH1, RALB, CDKN2D, CLIC2, TCEAL9, LOXL2, STC2, CILP2, FAT3, H3-3B, APCDD1L, ITPRIPL2, SLC2A10, FBN1, PRKD1, OST4, DENND5A, GLIS1, BCL6B, RSU1, LIMS1, VWA2, ALDH2, MFAP4, CPEB3, LGALS9, BPGM, FMO1, DPT, ATXN1, FKBP9, APOL4, ARHGEF25, AXL, COMP, MMP14, EBF3, AAMP, CHRD, P3H3, KCNMB4, TMEM255B, CALD1, EMILIN1, HSPA2, RAB23, BACE1, TMEM237, SGCG, SHANK1, POLR3D, PTPRD, LRRC17, MTHFD2L, CDH23, AMPH, TSPAN11, TIMP2, DOK1, TOB1, AADAT, TNFSF4, GDF11, TTC3, BACE2, COL6A1, DNM1, HSPA12B, ARHGAP22, CXXC5, SPOCD1, TIGIT, FNDC4, C1QB, CTSK, HEYL, OMD, GFPT2, ADCY1, LGALS1, HDGFL3, PCBP3, MFAP5, QTMAN, ARHGEF37, GASK1B, KIF21A, BICC1, ALDOC, COL12A1, AFF2, RPP25, LIN7A, CST3, CTHRC1, EPB41L2, ADAMTS2, LHFPL6, COL14A1, MYO1B, IFI44, SCARF2, LAMP5, RRM1, STEAP2, MMP16, MX2, HTRA1, HIC1, FTL, PIP4K2A, FUT8, CALU, OSER1, EBF1, KIAA1755, P3H1, CADM1, HTRA3, MAGED1, SLC25A5, APOBEC3G, CDK14, JAM3, LAYN, ZNF583, SULF2, BHMT2, CD82, PHGDH, ELL3, PPP1CB, IP6K2, GXYLT2, FBXL7, MAN1C1, PAQR5, NCF4, LOX, LGMN, FLI1, FYB1, WWTR1, RAC2, FMOD, HCFC1R1, RPGRIP1L, ZNF25, FMNL3, RBMS3, MAP3K13, ADPRH, PLEK, RRBP1, RASSF8, CADPS, ARHGAP31, MFNG, LASP1, ALDH1L2, APOL1, SLC41A2, ORAI2, CNRIP1, FAT4, ADAMTS16, ARL4C, PRKACB, ZNF391, ATP6V1H, TMEM132E, GATA2, SPON1, BAG1, NPTX2, TMEM204, SIGLEC1, SCN1B, SMOC2, HDAC9, LRRC32, PALLD, EPSTI1, CYTL1, TOM1L1, KCTD10, CTSZ, GLT8D2, ADGRA2, SERPINE2, PARVB, GPX8, COL1A2, CGAS, TGFB1I1, BAG2, GMFG, ADAM12, ARMC9, GPR176
Column: 12920_2025_2174_MOESM3_ESM.xls-Additional_file_3-Unnamed_1

Genes (1888): PRSS33, APELA, PDGFRL, NEK6, PDIA5, CPXM1, TLL2, MUC7, IGF2, KCTD8, ATP13A5, PRTG, SSC5D, MICAL2, GRIA3, IGF1, ARMH4, CDH4, FREY1, WFDC13, STRC, BBOX1, CLEC9A, GRXCR2, NPR3, SMIM10, RGS4, TBC1D8B, ZDHHC11, SPP2, CDH11, LYPD5, HTR1F, SFTPC, CYP24A1, YIPF7, CMKLR1, UTS2R, BASP1, DNAH5, RARRES1, TMEM130, FBXO15, OTX1, KIF19, TNFAIP6, PNLIPRP3, FOXO6, ACKR1, IL1R1, MTCL1, MYC, LRCOL1, PTPRD, LCE1B, SGCD, SPACA4, ART3, LRRC74B, SRPX2, SHANK1, LCE2C, EFNA1, TRABD2A, SLC7A4, CLDN9, CYTL1, TPRG1, NID1, ADAMTS4, CACNG4, CALU, SLC5A4, ZSCAN4, SUGCT, KCP, STEAP1, ATP13A4, PSCA, WIPF3, COX6A2, C8orf89, TEX29, VTCN1, MXRA5, KLK4, GSTO2, ZNF536, DNAH8, THBS4, APMAP, PPIB, PSG7, HMGCS2, INSC, STAB1, KIAA1549L, TNNC2, FGF14, BICC1, SYN2, NPHS2, VWA5B1, IP6K3, PLEKHO1, EEF1A2, ALPK2, FLI1, METRN, MXRA8, IGSF9, FHOD3, TMEM164, CCL28, CAVIN3, VCAM1, FANCE, BGN, PIGR, SYNM, CDKL2, SPON1, AGR2, PLPP4, CGREF1, KLHL38, ERN2, CYP17A1, DPP10, CYP2W1, FGFR3, ACTA1, HABP2, CDH2, TGFBI, OMD, GABRB2, AP1M2, PGLYRP1, ACE, ZNF229, MB, HGF, SNX22, ARHGAP36, ST6GAL2, PPP1R1A, CES3, CLDN7, COL6A6, COL8A1, LGALS12, TLR7, SDR16C5, RSPH14, SELENOV, COL10A1, TMEM176B, GAP43, BAALC, AEBP1, PRR15, TOX3, LAMB4, GLRB, SPTA1, MYEF2, GRIFIN, AZIN2, ANO4, GPRIN2, GLIS2, GOLM2, RGS17, HSD11B1, HOXB1, NEFH, POF1B, CCL11, KRT73, TNFRSF9, SYT13, GOLGA6L4, MMRN1, SLFN11, ANGPTL2, SDR42E1, PTPRN, MYO3B, C1QL1, TRPV6, CLDN14, B4GALNT1, WDR72, HOXD3, ACTN2, NRTN, RAB33A, LYG2, EMILIN1, KRT10, ADGRV1, GNA14, A1BG, PLIN5, ANXA3, COL6A1, ZNF541, ENG, IFI44L, CALCRL, SLC12A2, GYG2, GNG8, GALNT15, PLEKHG4B, C2orf15, MMP23B, CPLX1, SGIP1, CADPS, ADAMTS9, PCOLCE, PDLIM3, STC2, LPAR4, TRPM1, FADS6, OLFML3, SLC9A2, ARHGEF35, TSTD1, OGN, ITGA10, PFKFB4, SLC4A1, BTC, KCNJ8, SRPK3, CACNA1B, PADI2, BCAN, OXGR1, FMO3, UNC5D, TRIM55, GZMB, L3MBTL3, NPY5R, SLC25A4, FBXO2, B3GALT5, TMEM213, GLP1R, PRKG1, LDHD, CACNA1S, SHMT1, GPR37, SLC19A3, SLC24A2, LAMP5, CKM, COL8A2, SLC17A9, BAG2, NKPD1, EFCAB12, FZD2, DCST1, CAPN8, MYBPC1, KY, SLC30A2, PRR5L, KCNMB1, S100A7, SEMA3E, MYORG, CIDEA, SPMIP5, BTNL8, IL22RA2, ARHGEF16, CDKN2A, PRKAA2, TMEM255B, FRMPD3, ELN, CDH5, KPLCE, PCP2, FAT3, USH1C, UGT2A1, ROR2, ACSBG1, SLC35F4, DDX25, DGKI, IMPG2, HAND1, ITGB1, CYP2J2, ADORA1, KIRREL2, SMCO2, TNN, SLC36A1, ADAMDEC1, MTHFD1L, KRT8, ACVR1C, MYL2, LRRTM2, ABCC8, NAA35, PRDX4, LY86, SALL1, GPR143, ANGPT2, MYO18B, KIF17, COL14A1, KRT6C, SPOCK1, SIX4, HMGA2, JSRP1, OPRD1, PNMA6A, ACSF2, KLHL40, LCE4A, SMIM43, COL6A2, DNM3, C10orf71, NOVA2, PYGM, FOXF1, PEX11A, KRT85, EXPH5, CEND1, TMEM244, UGT3A2, SLC37A2, NPPC, C1orf210, HTRA3, KBTBD12, CNGA1, AKR1B15, VIPR1, ZIC1, SLAIN1, GLYATL1, SLC60A1, TG, CCNJL, ADAM12, RCN3, KIRREL3, CSRP2, ITIH3, GPR142, PIP5K1B, COL9A1, TCEAL6, GPC1, IQSEC3, VSIG8, FFAR2, GYS2, NIPAL1, STPG2, NNAT, SLC6A17, GUCY1B1, ZMAT3, GNGT2, RSPO1, DOK7, TM6SF2, TRIM58, CBLN3, THPO, C10orf67, BTBD17, FBN2, OAS2, ZNF275, GATA3, SPINK1, COBL, CAMK2B, GSDME, LPL, IFI44, GRAP, CHST8, TULP2, TRARG1, PRR15L, MMP14, GABRB1, RAB3B, ORAI2, SEC14L5, PXDN, IL22RA1, ZFR2, ISG15, SOWAHB, CSDC2, CCL23, P3H1, P3H4, ST6GALNAC1, SOX18, TRHDE, TGFB3, SLC67A1, CHRD, SMTNL2, MAB21L3, NPHS1, DBX2, COL11A1, CPB1, DRD4, CMTM1, NUPR2, SORCS3, FRMPD4, CLDN20, PHF1, HCFC1R1, GLT8D2, DNAH12, C1QL4, ADRB2, ERFE, WWTR1, CHRM4, CORIN, SPP1, CIBAR2, CPAMD8, CRYM, ADH1B, FMOD, CFAP90, E2F8, CALD1, OTOGL, KDELR3, PDE7B, TOX, GDNF, ACTC1, NKAIN3, KRT83, GRHL2, DAPK2, MUC16, CHMP4C, CEACAM20, CYP27B1, AZGP1, PDLIM7, ITPRID1, TAL1, MYOZ1, PPFIA2, WIPF1, SRRM4, COL5A1, CD82, NYAP1, HELT, HMCN2, TMEM139, APLN, SEMA3A, F3, HKDC1, MYOC, JCAD, ARHGAP22, NRAP, MN1, RASL11B, PHEX, NR5A2, MYF6, RIPOR3, TMEM132E, FTL, LRIT2, MFAP5, HEPN1, SH3GL3, RIIAD1, SERPINE1, SLC31A2, DOK5, CACNA1G, F5, LMOD3, KLHL6, TMEM26, ASB5, PPP1R18, SERPINE2, HOATZ, HOXD1, KRT75, PTGER1, RGS9BP, NPM2, RGS3, KHDRBS3, DOC2B, BTG2, HHIPL1, DIPK2B, HTR2A, TMEM74, CLEC1B, GPX8, ZNF93, PPP1R9A, EYA4, PFKFB1, HSPA12B, LHX6, CUX2, OPN4, GLB1L3, CYP1A1, BTBD16, F2RL3, SPRR2A, CFAP206, DAB2, TRAM2, CD1D, ZIC4, HS3ST3A1, SERPINA12, SYT11, TENT5A, KRT32, SRMS, CFI, SELP, DEFB124, ARFGEF3, AGBL4, SYTL1, CLVS2, BMPR1B, NR4A2, AADACL2, CHRND, CFTR, C1S, C1orf116, SALL4, ANGPTL7, ACHE, SPTSSB, TFAP2B, ADGRB3, ZNF774, RHPN2, COL4A1, LRRC32, IFFO2, SLC16A11, RAB23, LGALSL, MTUS2, TP73, PODN, MEI4, WEE1, ARAP3, COL16A1, ELFN1, EPB41L4B, PDZK1, THSD7A, PTH1R, CIMIP5, IFNE, VGLL3, PYCR1, AKAP6, CACNG1, TRAPPC3L, XAF1, TRPC3, GPD1, HTRA1, STAR, BCO1, ITGA11, LGR5, LMOD2, PCOLCE2, CAPNS2, PMP2, RCN1, KRT2, HLA-C, KRT15, MAP3K21, MUC5B, ETS1, NOX4, MYH4, C1orf94, EPHX2, KSR2, GDF6, FLG2, RLN2, BCL6B, DUSP15, KRT9, GPR12, STRA6, TPBGL, NOS1, PEAK1, SPON2, DHCR7, ESAM, LOXL2, GABRA5, RNF112, AKAP3, DLX2, PAGE2B, PIWIL1, MPV17L, NRG2, CASQ2, IBTK, KRTAP4-4, PRSS21, MFAP4, POSTN, ARL4C, HBA1, UNC5C, ASCL4, HS3ST1, SMOC1, FABP4, SLC27A6, NRG3, NKX1-2, FRRS1L, ARHGEF37, MESP1, RAB3IP, CHN1, ATP10A, CCL16, RAB31, KRT4, APOL1, PRSS23, RGS8, DNAI7, PLIN4, WNK2, OR2W3, TENT5B, KLF17, VASH2, MAPK8IP2, CACNA1E, KCNIP2, CCDC160, NRK, C2orf72, NMUR1, RTL3, GPR87, GABRR2, NOTUM, CNTN1, SYNPO2L, NWD1, SP6, MFSD2A, TSHZ3, PAK5, TAC1, ARSB, MYH7, PLCH1, MAPK12, FBXL7, AGPAT4, SAPCD2, ASPRV1, FHAD1, BHLHA15, KCTD4, ALDH1L1, TRIM72, ACTG2, VWA2, NEB, MYOCD, ARHGEF5, LDLRAD1, MUC15, MST1R, THSD4, ADAMTSL1, KCNJ13, RYR1, CCDC178, G0S2, IL31RA, MT1G, SMCO3, TTC3, KLHL14, IL1B, DACT3, FAR2, CCDC80, SLC41A2, FBP2, KLK5, SAA1, SORCS2, YBX2, GPR173, ABCC6, DUSP2, ALDH1L2, GLB1L2, ANO5, RBP4, KRT77, CAPN14, SLC12A1, GPR63, AIM2, KCNMA1, CERCAM, XIRP2, MYOM2, TRANK1, SULT1E1, MMP13, GFRA3, KIF12, DCST2, CCDC102B, LRRC17, ADAMTS14, SHANK2, CHST11, NKX2-5, FAM3B, PGPEP1L, FNDC3B, MYH13, SLC30A10, RPGRIP1L, KRTAP10-12, MYLK3, RAB3C, PLOD2, AQP4, KCNJ11, SLC13A2, CEP112, GRIA2, MGAT5B, CHRM1, CHST13, FRMD1, RPS6KL1, TNFSF4, TMSB15A, C5orf52, TAGLN3, NREP, SMYD1, IKBIP, LMX1B, VSIG10L, CXCL8, KDF1, CACNG8, ARPC1B, PLXDC1, SLN, SACK1D, KRTAP11-1, APOB, LRRC3B, CA6, CHRM3, PRND, IL1A, ACSM6, EPPK1, WFIKKN1, RYR2, EBF2, NEURL3, WNT10A, DYNLT5, CKMT2, PECR, LCE1C, HPN, SLC4A11, RGS5, RSPO3, TMEM92, RGPD4, TFAP2C, MMP1, KRTAP10-2, CCIN, RHOBTB1, BNIPL, TMEM125, PROK1, OST4, TRIM6, XIRP1, SLC52A1, TULP1, ABCA4, TSPAN13, CAMSAP3, LIPC, PRSS35, CST1, MFSD6L, MUC3A, SH3PXD2A, LIPK, CDH18, KCNJ1, NKAIN4, MYH2, ENAH, LVRN, ADGRB2, NME8, TDRD12, FBN1, GFPT2, HOXB5, ANKRD18A, TJP3, CHRNA2, TNFSF8, NPTX2, SLC13A5, PGCKA1, NMU, NTRK1, TIE1, AK5, TMEM200A, PLPPR4, MOGAT3, IMPG1, TCL1A, PRKCG, HBB, TSPOAP1, GLP2R, PTPRQ, TMEM61, ZNF556, LENG8, SULF1, LRRC15, PCDH17, FSTL4, NKX3-2, TMEM273, HOXD11, ADIPOQ, FAP, LCE2B, SPINT2, SLCO1C1, MAST1, GASK1B, PECAM1, ACOT1, CLUL1, LRRC4, MYL1, PERP, MARVELD2, AQP2, PITX2, TSNARE1, LCN10, LHX2, TMEM31, SH3PXD2B, SP8, TNC, SVOPL, RIMS1, STAP1, GLIS1, TIGD4, PDZRN4, CHI3L1, PWWP3B, HAND2, HMCN1, PLS1, SCX, TPPP, NID2, SEZ6L, UNC13A, NCMAP, SPARCL1, ENTPD2, CTHRC1, INSRR, FOXL1, CDYL2, DNASE1L3, SCGB2B2, CABCOCO1, SEMA6B, GPR141, GJA5, XKRX, NTNG1, ANO9, SLC38A11, KLK14, NHSL2, LOX, KRT80, HEY2, POU2AF1, TSPAN11, LGALS1, EMILIN3, PSAPL1, LOXL1, FGFR4, KCNA5, PAPSS2, PLA2G4B, PLAAT5, CHST1, FMO5, EPHA7, RUNX2, KLRG2, MNX1, TMEM229A, HSD3B1, PDGFRB, TENM3, TTC6, MSC, FMNL3, LAMB3, CAMK2N2, RNF144A, NT5DC2, ZNF750, GRIK2, CFAP65, ADAM23, KRTAP5-7, RRBP1, BARX1, UGT2B7, ACTRT3, GABRP, SGCA, TNMD, ASB4, KRT5, BCAS1, TGFB1, APOC1, GUCY2D, CYP4B1, IFI6, IFI27L2, GGT5, DACT2, NELL2, TCAP, PIK3C2G, GJC1, CFAP46, ECRG4, SACK1E, OSBPL7, MYBPC2, RBPJL, GXYLT2, KCNA1, TRDN, SLC26A4, CDH22, HSPB7, OVOL2, GMNC, LCE1E, BMP6, GGT6, PEAR1, TFCP2L1, PLXND1, ELMOD1, CLDN3, COL20A1, PLIN1, WFDC2, LHFPL2, FBXL16, ARPP21, FOLH1, C11orf24, GPRC5C, TPM4, CRNN, GPAM, SMPX, NME4, EGLN3, SHROOM3, CRACR2B, GPR39, KERA, CLEC11A, SLC2A14, CCN4, ANGPTL4, CASQ1, MAPK4, ATP1B1, SOX11, SLC38A3, OLIG1, ADARB2, MYPN, PNPLA3, CYP1A2, HJV, FKBP10, ADD2, BNIP5, ZEB2, FOSB, KCNN1, ACADL, AQP7, SERPINH1, RNF183, SQSTM1, SIGLEC15, CILP2, ADAMTS18, CTSV, CLEC12A, RNF43, GPR162, CPZ, SIK1, CSRP3, ERG, CREB3L1, LRRN1, LAMA2, CD79A, ELAVL3, PLAG1, SIM2, OSTN, MELTF, RIMBP2, LACRT, PLA2G1B, ZEB1, TMEM38A, SCG2, ATP6V0A4, KCNK2, PSD, ANXA9, HOPX, DNM1, BABAM2, MT1E, NAV1, LRP2, CILP, KCNK5, PLN, ATP2A1, CNTN3, PDE6A, LDLRAD2, C1orf53, HOXA13, RFPL4B, CD248, ZG16B, LRCH2, NRG1, GSDMA, FASN, TERT, BIRC7, ITGA4, LGI3, CLGN, DRAXIN, MYO1B, UNC5A, SGK2, CCKBR, KLHL3, SLCO2A1, MT4, MANEAL, HEYL, ARHGAP28, CPN2, ISLR, PDE10A, MYH14, CCL19, MS4A7, DLX4, SCARF2, OPLAH, EPHB6, DDO, CCL21, NPTX1, IFITM1, SRL, STX19, CLDN4, GJB1, ARHGAP40, NRP1, COX6B2, KANK4, KLHL31, SPX, LCE1A, HOXC11, RAB13, PDE1A, MLXIPL, LY96, RFX8, GALNT10, GSG1L, SEPTIN12, SMYD3, SPATS2L, COL3A1, CATSPER2, PRRT4, GRID1, RTL1, TSHR, ROS1, GPR4, HOGA1, OPCML, ST8SIA2, OCLN, ASPN, SFRP4, CGN, CDSN, CKB, PRODH, HOXC13, APLNR, ARHGEF38, KLB, IL37, KLHL41, CLIP3, TMEM263, NMNAT3, SLC6A15, LLGL2, XCL2, GJA4, VEPH1, ITGBL1, H2AC17, CSMD2, USH2A, SYT5, TPSG1, HOXD10, DLX3, STAC, TIGD3, LIPH, RNF225, SHOX2, PNMA2, PCDH20, ATP6V0D2, MYBPH, HS6ST2, CD93, NKX6-1, SCN4A, WSCD2, CNN1, XK, GOLGA8K, LHX9, RORC, BMP1, KREMEN2, MAP9, WFIKKN2, BICDL1, TCEAL2, CFAP144, UCHL1, ZNF474, LGALS9, WDR17, EPS8L1, EPYC, DUSP9, NPAS1, FCGR1A, FKBP14, STARD8, GALNT5, PCK1, CYP26A1, RGS6, HOXB4, MYBPHL, DPYSL4, NAP1L3, CELF5, DHCR24, LYPD6B, AMPH, BEST2, FOLR1, C9orf152, ZBTB16, DEUP1, CTSK, NMRK2, CYP39A1, GPC5, MMP16, CEACAM1, MCHR1, RAB3IL1, TCF23, TRIM36, CD180, MYRFL, RBFOX1, CXCL13, HBA2, PTPN20, FOXD3, SLAMF9, MYOM1, KIAA1755, POU3F2, TRO, SBK1, GDF11, ADAM19, RASGRF2, ESRRG, CACNA1H, MMP3, TNS4, APOBEC2, ADRA1A, GPR88, TCF4, PAIP2B, COPZ2, HAS1, CDH12, RGS9, TMPRSS6, JPH3, PPP1R1C, PPIC, SEPTIN11, ELF5, CRABP2, SAMD9, BICD1, ARF4, KRT19, TMPRSS2, CDH6, DNAJC22, KIF1A, ALDH2, CRACR2A, PABPC4L, PDE4C, PPP1R14C, ADAMTS16, REM1, SLC2A4, PSD4, A2M, KLK2, GUCY1A2, BEX2, JPH2, NPC1L1, ROPN1, TMEM255A, GALR1, P3H3, SYCP1, HOXA11, ADAMTS6, TNFRSF18, TMPRSS3, NR2F1, CIMIP2B, FGF22, CIDEC, MAGED4B, BEST3, MARVELD3, PPP1R14A, NPFFR1, ARMC9, SLC2A10, PLAAT2, SPTBN2, EHD3, PRAF2, PC, ANGPTL8, IYD, ITGB1BP2, FAM222A, ARID3C, COL5A2, RPL3L, NR4A1, CADM1, ABRA, AGR3, TNNC1, KRT36, TNNT1, CRISPLD2, SLC24A5, OVOL1, LYN, EPHB2, SULT1B1, IFNLR1, KIF26B, ERBB4, TPPP3, MYLK2, ACSM1, RADX, DPP4, GRIN1, SLC44A5, RAB17, PLAUR, PLVAP, PAX1, IL17RE, MCTP1, HHATL, LARGE2, SLC5A12, DNAJC12, HCAR1, EDIL3, WNK4, CRB3, LRRC36, LCE1F, PENK, TRIM59, RNF128, ADAMTS20, TWIST1, SPTLC3, SFRP1, GPX7, DDX60L, FFAR4, COL24A1, MYH8, HOXD4, GLYATL2, C3orf80, NPFFR2, CLDN8, SAMD9L, LSAMP, GPR157, KRT86, SELL, RSPH6A, MDK, LINGO2, MAP4K4, KRT81, COL12A1, SERPINB5, OXT, PLEKHG6, PLEKHD1, MAGED1, GPT, SCGB2A1, BAMBI, ELFN2, CCDC170, ANKK1, USH1G, C2CD4D, TNNI3, CRP, SGCG, GPRC5D, FOXF2, CA2, LAYN, CAPZA3, CHGB, BEND6, DIRAS2, KIF21A, PF4, GASK1A, MAOA, PNLDC1, NEUROD2, ASPNAT, PPM1J, TRPA1, GLDC, DUSP26, KCNT2, SYT14, ALOX15B, CHST6, FOXJ1, PPARGC1A, BMP3, TRIM61, DMRT3, TACR1, IRS4, SHH, LCE2D, S100A9, EDA2R, CCSER1, ENHO, CES4A, SMIM3, GAREM2, ALDH8A1, RAB42, LINGO4, TEKT2, EGR3, ROBO2, PRRC2A, SPOCD1, FN1, SFRP2, ECHDC3, LRRIQ1, IGDCC4, SYNDIG1, KRTAP12-1, NECTIN4, TMEM52, BEX5, GRIK5, MS4A1, TRPC4, BCAT1, AACS, HOMER2, RFTN2, ADRB1, RFPL1, SCEL, NRXN2, CARNS1, IL20RA, FAXC, FMO1, VKORC1, EFEMP2, ZFPM2, EML1, HEPACAM, KCNK17, FRMPD1, SH2B3, SLC30A8, EIF4EBP1, HAPLN1, HOXD8, MSR1, ACSL1, POGLUT2, IRX4, ZDHHC11B, MYOG, SIAH3, NR2E1, HSPA2, TMSB10, FIBIN, HS3ST4, ATF3, RHOJ, LRRN3, CLDN16, PIEZO2, SOHLH2, PLCH2, KLK12, CRISP3, ABHD12B, MYH6, PCARE, SPARC, MAP1A, HEY1, ADGRF4, LGALS9B, KLF15, TYR, HOXB8, FMO2, CXCR3, BARX2, SLC26A3, CCKAR, RCVRN, IFITM3, CLDN10, LRRD1, MSLN, CD276, SULF2, KRTAP10-7, HEG1, PRDM6, JAK3, ILDR1, SCD, H1-4, PAMR1, KLHL30, IGFN1, GRM5, COL17A1, FGF17, FNDC1, POU5F2, PPEF1, CMTM3, ZNF521, ALPL, PRSS16, LIPE, LGI2, ADCYAP1, CPNE9, CCL3L3, SNAP25, GRAMD2A, EPSTI1, MROH9, LGR6, EPHA1, PLA1A, ELK3, GLIS3, COL6A3, SLC35F3, CLDN1, CRACD, RASSF6, ATP2A3, NTF4, H3C6, WNT7A, MAT1A, LCE1D, TRIM22, GOLM1, PRR16, TMEM215, ENO3, SLC1A6, GIP, PROM1, KCNC1, TUBB3, WNT2, TTYH3, P4HA3, CMPK2, ISL1, PLPPR5, SEC23A, ERMN, NRP2, CHSY3, SH2D3C, MMP2, PLEKHS1, MTARC1, CA3, MAFA, FAM186B, OLFML2B, NGEF, SLC14A2, UNC45B, VAV3, OBSCN, EPHA10, FKBP7, CHST9, ZCCHC24, HAO2, DNER, FSTL1, BDH1, CA9, COL1A2, EGFL7, COMP, SLC9A4, FOXN4, FAM241B, EGF, HOXB7, FAM133A, GABRA4, ECM1, DACT1, FBXO40, KCNE4, FAAH2, NNMT, FRMD5, EIF3CL, TDRD5, DDC, SEMA5B, S100A1, S100A7A, SH3RF3, IFITM2, PTH2R, TGM5, ASB2, F2RL2, IBSP, CLCA4, JPH1, CHPF, WIF1, TRIM54, GPR176, LCE5A, MEOX1, PRRX1, CAV3, FUT8, TMEM176A, MGST1, SHISAL1, PXDNL, TF, KLK1, SLC36A2, AADAC, ADAMTS12, TMEM119, OMG, ADAMTS7, MT1H, MINAR1, FAT2, KCNQ5, PALLD, DCSTAMP, DCHS1, KRT82, ODAD1, GDPD2, AARD, ASAP1, LRFN2, ALX1, HAP1, PTN, PEBP4, TMEM44, MEGF10, LAMB1, MEIS3, NTM, ARSL, GADD45G, ACAN, ZFHX4, EPHA3, EVI2A, SOSTDC1, FLT4, GNB3, HOXD9, RBM20, DAZL, EDAR, CXCL9, C1QTNF3, OPRPN, HTR2B, GDPD1, CDK14, SLC46A2, AP3B2, SOX9, GCNT1, COTL1, DOK6, DES, C1QTNF6, MFAP2, SEZ6, ALB, COL15A1, NLGN4X, TMPRSS11E, CHRNA3, TMEM121B, FBXO27, MAL2, ADGRL4, SLC16A3, EMID1, SYT6, GALNTL6, FBP1, NAP1L2, OCA2, FOXS1, ENPP5, NETO1, LMO1, SLC34A2, GLYAT, ALOX15, EGFL6, GBP5, SACK1H, EPCAM, THBS2, BCL2L10, DHRS9, TCEAL9, RAP1GAP, ATP8B2, SIRPB2, VWDE, SPHKAP, SLC8A2, CBLN1, GJC3, FBN3, GOLGA6C, SOX21, CPA3, GJB4, LYPD1, WNT3A, SORL1, LEP, SHISA9, TMEM132C, HOXB6, PLOD1, MTTP, FAM229B, ITGB6, GRIA4, PMEL, BSPRY, ELAPOR1, F7, SATB2, ZNF366, GRIN2D, GUCY1A1, GAL3ST3, FAM47E, H1-8, CKMT1A, VCAN, FER1L6, DHDH, KLC3, SYTL4, OAF, LUM, FOXA1, TNNI1, DGAT2, ADGRD2, SYTL2, HSPB8, AQP9, ZNF385D, THY1, DNASE1L2, HGD, SAA2, SEC24D, SCNN1B, HBP1, LMO3, MPPED1, COL1A1, KRT72, NDUFS1, MYEOV, PCLO, ZNF469, IGF2BP3, MAB21L2, PTGES3L, TIMP1, ADAMTS2
Column: 12920_2025_2174_MOESM4_ESM.xls-Additional_file_4-Additional_file_4_Table_of_1898_differentially_expressed_genes; 12920_2025_2174_MOESM4_ESM.xls-Additional_file_4-Unnamed_1

Paper: PMC12220631
